Paper: PMC12075112
Gene lists read by software from the paper's tables and supplementary files (Rummagene). Names were converted to human gene symbols, whatever the organism studied; row order is not kept.

Column: Table_1.DOCX-0-Gene2
Genes (5): FABP4, FAS, LIPE, LPL, SCD
